Gene lists read by software from the paper's tables and supplementary files (Rummagene). Names were converted to human gene symbols, whatever the organism studied; row order is not kept.

Genes (9): CDC50B, CKLF, ECI1, FLT1, GATA6, LYPD6B, NQO2, SPATA18, WLS
Column: oncotarget-07-36632.nxml--Gene_Symbol
Caption: expressed probesets. This resulted in 55 annotated probesets accounting for 49 unique genes (Table **2**)  Probesets and genes associated with relapse risk in CMS1CKLFLOC100505592DCITMEM30BSPATA18GATA6NQO2FLT1WLSLYPD6B

Paper: PMC5095027
